Paper: PMC7144541
Source: Rummagene, which extracts columns of genes from supplementary tables. Genes are given as human symbols even where the study used another organism, and not in the table's order.

Column: v1.xml-Table_1-Unnamed_0
Genes (5): F5, F7, F2, F3, F8
